Source: Rummagene, which extracts columns of genes from supplementary tables. Genes are given as human symbols even where the study used another organism, and not in the table's order.

Genes (33): ADGRD1, ANP32D, BEST3, CDK6, CFLAR, CKMT1B, DHRS4, ECI2, ELAVL2, FUT6, GPR153, IGSF11, KMT5A, KRTAP4-5, KRTAP9-1, MAML3, MAP3K12, NIPAL4, NXPE3, PKHD1, PLCE1, PM20D1, POPDC1, RYR2, TANC1, TIMM44, TMEM181, TRIM2, UHRF1, URI1, WFIKKN1, ZNF132, ZNF564
Column: pone.0059908.pdf-7-Unnamed_7; pone.0059908.s005.xls-Sheet1-Gene_Name
Caption: validated. We analyzed all the identified SNVs and 74% were verified by real-time PCR (**Table S1**)  Detailed information of genes found to be mutated in exomes of 15 CB iPSC lines. (XLS)  Click here for additional data file

Paper: PMC3613421
